Source: Rummagene, which extracts columns of genes from supplementary tables. Genes are given as human symbols even where the study used another organism, and not in the table's order.

Genes (1361): DEFB124, HDGFL3, DEFB134, C8G, CCN2, PSMB8, PLXND1, GBP2, KIR2DL5A, CRABP2, RAET1E, SCTR, PSPN, NOX5, CER1, CCR1, PIK3CG, IAPP, IKBKE, CD1A, ACTG1, IFNA13, GH1, MAPK3, PLXNB3, LTB, TNF, MTNR1B, PI3, SYK, IL5RA, NFKBIE, FGF2, NRP1, FGF13, NFATC3, TGFA, LBP, CHGA, HLA-DRB3, IL10RA, IL17RC, GAST, CCL23, FCN2, TNFRSF10A, STC2, PLXNC1, INHBE, APOBEC3C, ANGPTL3, DEFB127, PTH2, AGT, BMP5, PDF, CXCL8, CCRL2, ACVR2B, CGA, CD40LG, SP1, ANGPTL4, RAC3, PDGFRB, FGF14, DEFB107A, UBR1, CRABP1, CSK, CNTFR, INS, STC1, SLURP1, LEFTY1, IFNA2, GNLY, B2M, DES, REG1A, DEFB110, NR1H3, FGF8, NFAT5, HLA-B, ZYX, CLEC11A, CD79B, BRD8, DEFB126, SBDS, PSMD2, ELN, NR2C2, FGFR4, IL17D, GAL, MSR1, CETP, MAVS, PGR, NPR1, SEMA6A, NCR3, PIK3R3, TLR8, STAT3, MIA, LMBR1L, TMSB15B, SHC4, IL22RA1, RXRA, OGFR, S100P, NPR3, AMBN, HTR3C, FGF7, INHBC, PNOC, RXFP1, FGF20, VEGFC, FASLG, GDF9, BMP15, SORT1, FABP3, IL26, CALCA, IL38, BMP1, DEFB118, ILK, CTSB, OSMR, CSRP1, IL36A, CCL24, IFNL2, GPR33, PROK2, LCN15, PRKCQ, PGLYRP4, ULBP3, DEFB113, DEFB131A, SHC1, LGMN, CXCL3, PSMD11, NRG4, CD8A, TPM2, MAP3K14, DEFA3, TGFB2, SKIC2, CREB1, ARG2, JAK1, LHB, ADCYAP1R1, BCL3, PGLYRP2, SLC11A1, AVPR2, CACYBP, TNC, IL20, PTH2R, PSMC5, IGF1, IL27, BMPR1B, LIF, FAM3B, SEMG2, MLNR, TGFBR2, S100A7A, CCL5, FAM3D, MDK, PLA2G2A, CBLC, KIR3DL3, PLXNA2, OPRL1, DEFB107B, IREB2, NR1I2, FGF21, GREM1, OBP2B, NDP, INSL3, GRB2, IL17C, HSPA1B, BACH2, MAP2K2, SEMA3A, ADA2, CLDN4, AGER, DCK, PSMD5, CRIM1, OPRM1, CD3E, PPY, IL9R, RAC2, TNFRSF21, BPI, NFYA, LTBP4, HLA-C, AKT2, IL2RA, NR4A3, INHBB, BPHL, LCN6, DEFB128, IL10, IL4R, FGFR1, STAT1, INHBA, IL36B, PPIA, FLT3LG, IRF3, BMP8B, SSTR1, SEMA4F, NFKB1, HLA-DMB, TGFB3, VIPR1, IL1R1, FGF4, DEFB105A, RBP2, KITLG, APOBEC3G, SCGB3A1, NTF3, VEGFA, PAK1, TRIM22, CCL7, HTR3D, HTR3B, CXCL6, MLN, CCL17, SLC29A3, IFNA10, FCGR3B, HCK, MC1R, BPIFB6, HLA-DRB1, TNFRSF6B, S1PR2, CHIT1, MC4R, PGLYRP3, CAMP, CCL13, NRAS, CRLF1, CYBB, HLA-DRB4, MMP9, BID, MMP12, PLXNB2, IL20RB, PROK1, TNFSF9, GDF6, CCN1, CCR10, HTR3E, S100A16, TNFRSF8, VDR, APLNR, JUN, MSTN, TNFRSF1B, NR3C2, CSH1, TMSB4X, CMTM3, IFNW1, CCL22, FABP2, TFRC, AZU1, ZC3HAV1, KIR2DL3, PF4V1, DEFA6, FPR2, PCSK1, NRG2, PMCH, IFNL3, SYTL1, CBL, CXCL2, VAV2, EDN3, CD4, XCL1, NPFF, UBXN1, ARTN, MPO, HTR1A, BPIFC, S100A10, GIPR, DEFB112, IRF5, ADAR, CXCL5, LTA, HSPA1L, GLP1R, MAPT, S100A11, NOS2, PAK3, ITK, INSR, TEK, SOD1, PTGDS, IFNA6, KLKB1, IFNB1, CD72, TMSB15A, CMTM4, PLXNA1, HRAS, VIP, NDRG1, FGF9, AKT3, MX1, A2M, PIK3R2, PAEP, RSAD2, TUBB3, MC2R, PTGS2, PRF1, GRAP2, FGF17, IFNGR2, DEFA1, MCHR2, SLC10A2, HTN1, SEMA4D, CD1C, CSPG5, FGF23, PIK3R1, TSHB, TRIM27, CCR5, CD48, GPHA2, IFNAR2, PSMD10, LIMS1, ROBO1, PLAAT4, IL1R2, DAXX, FLT1, ESRRB, IL6ST, CCL11, GPR17, SECTM1, FGF1, ARAF, NR2F1, CD1B, ISG15, RELB, S100A3, ITGB2, FGFR3, FCGR3A, TYK2, KNG1, GCGR, GNRHR, FIGNL2, CCL3L3, CCL20, CSF1, IL17B, IL12B, GRK2, APOBEC3F, BMPR1A, TCF7L2, NR1D1, LCN9, RAET1L, TNFSF13B, BMP2, KIR2DS1, EREG, PDK1, TACR1, CNTF, CCR7, XCL2, CD81, IL9, CDNF, ORM1, HRG, ESR2, SEMA6B, KIR3DL1, IL24, GPR32, NMB, JAG2, KLRK1, NMBR, TAFA2, KLRC4, IL32, FGF22, LTB4R2, AVPR1A, PAK4, DEFB104B, INSL6, CTSE, RASGRP3, PSMD3, CRLF3, DDX17, BMP4, CXCL14, PLSCR1, FABP4, CARD11, S1PR1, ANGPTL7, SFTPA1, FSHR, TAPBPL, IGL, LCN12, SEMA3E, CMTM8, LPA, CCL25, CCL19, MC3R, IL27RA, BMP7, HNF4G, THRA, AVP, HSP90AA1, SRC, DEFB115, KIR2DS3, ACKR3, ICOS, IL18RAP, PRDX1, TNFRSF10B, NR1H4, TCHHL1, MARCO, PSMC4, TNFSF10, IL33, TEC, UMODL1, NCK2, TRIM5, PRDX2, FGA, PRTN3, CD14, VEGFD, ANGPTL1, PDGFC, RNASEL, GNRH1, LGR4, FGF11, PPP4C, BPIFB2, JUND, SEMA4C, S100A1, DEFB103A, IFNA4, TXLNA, CASP3, DLL4, NODAL, TAFA3, EPO, KLRC1, NR2F6, IGH, RXFP3, RNASE2, NFKBIB, GIP, NR0B1, CALCB, IL17RB, GNAI1, MANF, PLCG2, MICB, SEMA4B, AHNAK, S100A9, AIMP1, EDN1, EGF, CXCL10, APOH, HGF, PSMC6, TGFBR1, CD244, TLR3, GHRHR, RORB, JAG1, KLRC3, SEMA6D, VIM, PDGFRA, DEFB130A, OASL, S100A2, GPER1, FPR1, ZAP70, HSP90AB1, CCL18, ESR1, TANK, CST4, CRH, ADIPOR2, CLEC4M, KRAS, DEFB121, CCL28, IL11RA, KIR3DL2, CMKLR1, HLA-DPA1, CD8B, NR2F2, CD209, TRPC4AP, TXK, ADRM1, AR, BRAF, HSPA1A, NR2C1, ANGPTL2, PDGFB, NOX3, BPIFA1, CSF2RA, CD1D, PTGDR, CX3CR1, PSMD7, FGF6, CORT, LYN, TNFRSF17, BLNK, ISG20L2, DEFB103B, IL36R, HLA-DOA, ESM1, NPPC, ANGPTL5, AREG, CHP2, NCR1, ERAP1, IL4, CD79A, F2R, C5, VAV3, SOCS1, HTR3A, SEMA6C, FCER1G, NCK1, DEFA5, PLXNA4, GDF7, LAT, RFXANK, RBP5, PRL, CXCR5, KLRD1, CMTM6, NENF, NTS, HSPA2, TLR4, PTK2B, MX2, NR5A1, TNFRSF25, TNFRSF1A, CCL3L1, GHRH, FAM3C, BMPR2, HLA-DRA, TNFSF4, APOM, CD19, ACO1, HSPA8, CCL15, CCL2, LCP2, F2RL1, LTBR, IL15RA, EDN2, CCL16, IFNK, TNFRSF13C, IFITM1, MICA, PLCG1, IL1A, SOS2, IRF9, SPINK5, TAP2, REG3G, PGLYRP1, HLA-DQA2, TNFRSF19, CGB1, TSLP, APOD, PSME2, CRIPTO3, SEMA4A, ULBP1, OPRD1, ELANE, RARG, TAC1, NR0B2, ZC3HAV1L, CSF2RB, INSL4, NCOR2, ICAM2, FAS, TNFRSF13B, TOR2A, SOCS3, CRHR2, AEN, HSPA4, ITGAV, CBLB, S100A14, SLIT1, R3HDML, IL21R, BPIFB1, PSMD14, OXT, RFX5, ICAM1, GCG, S100A5, ALB, TINAGL1, ESRRA, FSHB, ADM, ECPAS, ITGAL, DEFB104A, PRKCA, RLN3, NPY, CD40, NLRX1, RHOA, S100A7, PSMC3, PTK2, CRHR1, IGF2R, CRLF2, SPAG11B, DUOX2, NFKBIA, NEO1, KIR2DL1, TNFRSF10D, IL20RA, RETN, IL19, HLA-A, NR4A1, HLA-F, CCR3, SPAG11A, IFNLR1, SDC1, SDC3, BDNF, IGF1R, VGF, HMGB1, IFNA21, FABP6, OSGIN1, GHR, TPT1, HLA-DPB1, CCR9, COLEC12, IL31, IL34, FGR, TNFRSF12A, TNFRSF4, ACTA1, PGC, BTC, FURIN, NEDD4, CD320, ANXA6, LCN10, MASP2, BMP10, DEFB132, TNFRSF9, PIK3CD, MAPK1, DEFB114, MCHR1, TLR2, TNFSF13, CTF1, DMBT1, OLR1, TRAF3, CGB8, HLA-E, IFNA16, EED, GFAP, LOC105379528, LILRB3, FOS, MBL2, PSMD8, TLR1, CD247, IL36G, SEMA7A, TSHR, IL17RE, APOBEC3A, TFR2, ENG, PTGER3, IL18R1, ERAP2, SLPI, CXCL16, CMTM5, CKLF, GPHB5, HNF4A, IKBKG, RAF1, GALR2, CD74, BTK, PIK3R5, XCR1, RLN1, LCN8, CMTM7, TAPBP, DUOX1, CALR, CSF1R, LRP1, PTPN11, GHRL, TRHR, NFYB, IL7, LCK, BIRC5, S100A13, CCL27, IL31RA, IL15, BPIFA2, MIF, SOS1, SPP1, PPARD, S100A12, RETNLB, IFNGR1, OBP2A, ISG20, CXCR6, UCN, CCL4L2, NPPA, BPIFB4, PDYN, HAMP, TNFAIP3, IL2RB, CCR6, INSL5, WFIKKN1, IRF7, FGF18, GDF15, SH2D1B, IFNA8, C3AR1, NFATC4, IL3, OPRK1, IL22, CHGB, OSM, MYDGF, ANGPT1, PTN, PLAUR, JAK2, PTHLH, ESRRG, CR2, CMA1, GRP, SDC2, RAC1, NR2E3, CXCR2, RABEP1, TRH, POMC, ACVR2A, CXCL9, VAV1, NGFR, NR4A2, IL36RN, IFNA5, CLCF1, PTAFR, NR5A2, CD3G, EDNRA, SEMA3G, PI15, PSMC2, CTSL, IL7R, TNFRSF11A, PTGER1, DHX58, KIR2DL4, HDGF, PPBP, PLAU, LEAP2, NFATC1, DEFB106B, IL25, THBS1, CTLA4, ROBO3, TNFSF18, IL37, PSME3, ULBP2, S100A8, EPOR, CCR4, DKK1, C3, CGB5, ANGPT4, APLN, COLEC10, LYZ, PDGFD, ADRB1, IL12A, PSMD1, CYSLTR1, CALCR, NRTN, FCGR2B, CCL4L1, ABCC4, IL23R, PTGER2, TMSB4Y, NOD1, HBEGF, CELA1, TBK1, SSTR2, SEMA3F, NGF, RORA, IFNA1, TKFC, TGFB1, PRLHR, AMHR2, UCN2, TMSB10, CCL1, HLA-DRB5, CXCL12, CSHL1, IDO1, SEMA5A, FABP7, PAK5, SHC3, FLT4, APOBEC3H, PLXNA3, UTS2, CX3CL1, LTBP2, PDGFRL, RFXAP, CSF2, TIE1, NFYC, IL1RAP, CCL14, MUC4, GRN, GALR3, GNRH2, LTB4R, ROBO2, GSK3B, CXCL1, PRLH, PSMD13, SEMA3D, IFI30, IL17A, NPPB, LTF, FGF19, AQP9, PSMD4, EIF2AK2, SSTR5, GMFG, LALBA, IGF2, RXFP2, TAFA4, ARRB1, CSF3, UNC93B1, DEFB1, FGFRL1, INS-IGF2, RASGRP1, IFNA14, CALCRL, NOS1, IL6R, AGTR1, ACVR1C, IFNA17, SHC2, CXCL17, KIR2DS5, RABEP2, THPO, LTBP1, SCG2, SLIT2, OSTN, RORC, MPL, TMPRSS6, PROC, SLC40A1, C5AR2, NR2E1, ORM2, IL12RB2, NFKBIZ, IL1RN, ECD, PML, HLA-G, GH2, FABP9, CMTM2, AZGP1, DEFB123, HJV, SEMA3B, PLXNB1, TAFA1, RBP7, LEPR, PTH, DEFB106A, IFNA7, FLT3, AMELX, IL12RB1, ACVR1B, PPARG, NUDT6, EPPIN, MAPK8, CAT, NRG3, ADRB2, UTS2B, PGF, BCL10, ANOS1, IKBKB, PRLR, PSMC1, IL13RA2, CGB2, S100A6, GDNF, DEFB136, MUC5AC, KIR2DL2, IL5, OXTR, PRKCB, PTGDR2, LECT2, UCN3, EBI3, AP3B1, AVPR1B, PLTP, FABP5, NR1I3, ADM2, PDIA3, WNT5A, IL2, KIR2DS4, PCSK2, WFDC2, HLA-DOB, BST2, CD28, ANGPTL6, TNFRSF10C, MR1, MTNR1A, LRSAM1, SCT, PTH1R, PF4, PDCD1, IL33R, CDC42, LACRT, NOX1, CCL26, PPP3CB, FCGRT, GUCA2A, CCL8, FABP12, GDF1, NFATC2, TNFRSF11B, KCNH2, S100Z, ADIPOQ, DCD, IL1B, DEFB129, NAMPT, CD3D, SST, RARB, FGF3, IL18, PAK2, IFNAR1, TG, GDF11, SEMA5B, NCR2, RNASE3, CCL21, GLP2R, BPIFA3, IL13RA1, PPP3CA, MASP1, IL3RA, OAS1, AMH, PDIA2, PPARA, LEFTY2, ELAVL1, MALT1, TNFSF15, RBP4, IL21, HLA-DQA1, IL16, IRF1, HSPA6, RXRB, CCK, KDR, CIITA, CCL4, CDK4, HLA-DMA, DEFB116, IL17F, NR6A1, CD70, QRFP, LCNL1, CD1E, PYY, VIPR2, GMFB, STING1, INHA, HTN3, CGB7, CXCL11, CRIPTO, RNASE7, IFNG, SERPIND1, BECN1, BPIFB3, DEFA4, GKN1, PTGFR, RIGI, EGFR, SEMA4G, FGFR2, ADIPOR1, PTPN6, SFTPA2, PDGFA, CRP, DEFB119, RELA, DEFB108B, SFTPD, CD22, PTPRC, CYLD, LCN2, PAK6, ACVRL1, TYROBP, GDF10, TNFSF8, EPGN, NRG1, NR3C1, BMP6, PROCR, PENK, S100B, SAA1, KLRC2, PPP3R2, PPP3R1, SLC22A17, CCL3, RBP1, S100G, CD86, SAA2, PGRMC2, AGTR2, FGF16, IL10RB, RAET1G, IL2RG, HCST, RXRG, LGR6, HFE, IFNL1, DEFB125, SERPINA3, ACKR1, EDNRB, LGR5, IGK, GDF2, TNFSF14, VTN, GPI, IL11, PIK3CB, TAFA5, PTX3, GZMB, NOX4, CTSS, GALP, MET, CSF3R, RARA, VCAM1, GDF3, SH3BP2, CXCL13, PTGER4, CTSG, SDC4, MAP3K8, IL6, RLN2, TNFSF12, LEP, DEFB105B, SH2D1A, PSMD6, NR1D2, HSPA5, CHUK, HLA-DQB1, LMBR1, PSME1, FGF12, FYN, TNFRSF14, LIFR, SEMG1, LOC102724971, GHSR, CCR8, HMOX1, LANCL1, IL17RA, CANX, LHCGR, C5AR1, CMTM1, FGF10, TLR7, TK2, CDH1, BMP8A, CXCR4, MAPK14, GDF5, HDAC1, FGF5, IFNE, AGRP, BMP3, TNFSF11, VEGFB, OGN, IL17RD, DEFB4B, IL22RA2, TNFRSF18, GREM2, TYMP, STAB2, IFIH1, TGFBR3, LCN1, PMP2, SEMA3C, INPP5D, CXCR3, MAP2K1, NOD2, PIK3CA, PPP3CC, NRP2, PRKCG, IL23A, CYSLTR2, KL, NTF4, NR1H2, THRB, LTBP3, IL13, AKT1, CSH2, TAP1
Column: Table_1.xlsx-gene-gene
Caption: First, we downloaded a list of immune-related genes ( **Supplementary List 1**)  List of 1812 immune-related genes from ImmPort  Click here for additional data file

Paper: PMC8278823
